Gene lists read by software from the paper's tables and supplementary files (Rummagene). Names were converted to human gene symbols, whatever the organism studied; row order is not kept.

Genes (5): CCL19, CCL4, CCL5, CCR7, GAPDH
Column: 40104_2023_Article_987.nxml-Table_2-Target_genes

Paper: PMC10823695
